Paper: PMC4142215
Gene lists read by software from the paper's tables and supplementary files (Rummagene). Names were converted to human gene symbols, whatever the organism studied; row order is not kept.

Column: v1.xml-Table_2-Gene
Genes (8): BTC, EGFR, ERBB4, TGFA, HBEGF, ERBB3, EGF, ERBB2
